Paper: PMC4489702
Source: Rummagene, which extracts columns of genes from supplementary tables. Genes are given as human symbols even where the study used another organism, and not in the table's order.

Column: v1.xml-Table_1-Target_genes
Genes (26): IGF1R, VEGFC, PIK3CA, TYMS, STIM1, MDM2, PRRX1, MMP16, SOX2, RAP1B, YY1, DDR1, CDC42, SGPP1, SOCS6, IRS2, WIF1, EGFR, PTEN, RAF1, SATB2, CXCR4, GNA13, ARL5A, CDKN2B, MMP11
